Gene lists read by software from the paper's tables and supplementary files (Rummagene). Names were converted to human gene symbols, whatever the organism studied; row order is not kept.

Genes (10): ADAM10, APBB2, ATG4B, CNOT12, FLNA, MCM7, SLC16A3, TRAK1, UQCR10, VCP
Column: 41598_2019_Article_47085.nxml--Gene
Caption: mutations in the resistant cell line compared to the parental cell line. We identified 7**1**  Select non-synonymous mutations in resistant cells discovered by RNA sequencingVCPFLNAUQCR10MCM7APBB2TNKS1BP1ADAM10SLC16A3TRAK1ATG4B

Paper: PMC6662852
